Source: Rummagene, which extracts columns of genes from supplementary tables. Genes are given as human symbols even where the study used another organism, and not in the table's order.

Genes (20): ACTB, ENO1, GDI2, H2AC4, H2BC12, H4C1, HNRNPA1, HNRNPC, HSP90AA1, IGF2, IL1RAP, KRT17, KRT6A, LCN2, P4HB, PTMA, S100A11, TUBA1B, UBB, YWHAQ
Column: EJP-26-811.nxml--Genes
Caption: significantly downregulated and 11 were significantly upregulated (Table 2). Across all serum fluid samples, **3**  The 32 significantly regulated proteins found in serum of knee OA patients, 31 downregulated and 1 upregulated, 8 weeks after intra‐articular injection of 20 mg gold in 30 knee OA patients. Proteomic analysis using DIA‐PASEF analysis of 500 ng serum by label free quantification. Functional association of significantly regulated proteins in serum were assessed by STRING analysisIGHV1‐58IGLV3‐1IGF2HLA‐HIL1RAPP4HBIGKJ1YWHAQTUBA1BIGHV1‐8UBBIGKV2‐40IGLV1‐36LCN2GDI2HSP90AA1KRT17ENO1KRT6AACTBIGKV2‐29IGHV3‐23HNRNPA1HNRNPCHIST1H2ABH4C1IGLV2‐8HIST1H2BKPTMAS100A11IGKV6D−21

Paper: PMC9307026
